Paper: PMC9576857
Source: Rummagene, which extracts columns of genes from supplementary tables. Genes are given as human symbols even where the study used another organism, and not in the table's order.

Column: Table1.DOCX-0-Unnamed_0
Caption: Click here for additional data file
Genes (12): LIPT1, LIAS, PDHA1, MTF1, GLS, SLC31A1, ATP7B, DLAT, CDKN2A, DLD, FDX1, PDHB
